Gene lists read by software from the paper's tables and supplementary files (Rummagene). Names were converted to human gene symbols, whatever the organism studied; row order is not kept.

Genes (9): CYP2A6, CYP1A2, CYP2C9, CYP4A11, CYP2D6, CYP2C8, CYP2B6, CYP2C19, CYP2E1
Column: PRP2-8-e00599-s001.docx-2-Unnamed_1
Caption: of the dosing routes, formulations used, and the sampling schedules are provided in Table **S1**  Supplementary Material  Click here for additional data file

Genes (12): CYP2C19, CYP2D6, CYP2B6, CYP2C9, CYP2E1, CYP2A6, CYP1A2, CYP3A5, CYP2C8, CYP2J2, CYP2C18, CYP3A4
Column: PRP2-8-e00599.nxml--Enzyme
Caption: multiplied by the unbound fraction in microsomes and their abundances in human liver microsomes. **1**  Relative contribution of hepatic P450 isoenzymes to the total CYP‐mediated metabolism in HLM based on recombinant enzyme data(µmol/L)CYP1A2CYP2A6CYP2B6CYP2C8CYP2C9CYP2C18CYP2C19CYP2D6CYP2E1CYP2J2CYP3A4CYP3A5total

Paper: PMC7287031
